Source: Rummagene, which extracts columns of genes from supplementary tables. Genes are given as human symbols even where the study used another organism, and not in the table's order.

Genes (10): ACKR2 ADGRG6 C3orf62 CHDH DIP2B MYO1H NDE1 OR2W1 OR4Q3 SLC7A7
Column: cimb-47-00875.nxml-Table_2-Gene_Name

Paper: PMC12650935
